Source: Rummagene, which extracts columns of genes from supplementary tables. Genes are given as human symbols even where the study used another organism, and not in the table's order.

Genes (7): ADGRV1, CDH23, CLRN1, MYO7A, PCDH15, PDZD7, USH2A
Column: ejhg201699x3.docx-0-Gene
Caption: Click here for additional data file

Genes (5): CDH23, MYO7A, PCDH15, USH1C, USH1G
Column: ejhg201699x1.docx-0-Gene
Caption: Click here for additional data file

Genes (9): ADGRV1, CDH23, CLRN1, MYO7A, PCDH15, PDZD7, USH1C, USH1G, USH2A
Column: ejhg201699a.nxml--Gene
Caption: Mutations in USH1 genes were detected in 36% of the USH patients (154/427) (**Table 2**)  Distribution of the USH patients according to their clinical subtype and, for each subtype, the affected geneMYO7ACDH23PCDH15USH1CUSH1GUSH2AADGRV1PDZD7CLRN1

Paper: PMC5117943
